Paper: PMC10217072
Gene lists read by software from the paper's tables and supplementary files (Rummagene). Names were converted to human gene symbols, whatever the organism studied; row order is not kept.

Column: cells-12-01376.pdf-1-Unnamed_3
Genes (14): SCN9A KCNS3 TRPA1 KCNAB2 CLCA2 KCNJ4 SCNN1B KCNN4 CACNA1B ANO1 KCNQ1 KCND2 KCNK3 KCNJ8
